Paper: PMC8222781
Source: Rummagene, which extracts columns of genes from supplementary tables. Genes are given as human symbols even where the study used another organism, and not in the table's order.

Column: Table5.xlsx-Supplementary_Table_5-Unnamed_4
Caption: Click here for additional data file
Genes (599): AATF ABCD2 ABCE1 ABCF1 ABCF2 ACAP1 ACAT1 ACLY ADAR ADARB1 ADARB2 AGK AGO2 AGPS AHCTF1 AHCY AHSA1 AIFM1 AIMP1 AIMP2 ALDH18A1 ALDOA ALYREF ANXA6 AP2A1 AP2B1 AP2M1 AP3B1 AP3D1 APEX1 API5 AQR ARCN1 ARF3 ARF4 ARPC2 ASCC3 ASNS ATP5MG ATP5PD ATP5PO AURKB BAZ1B BAZ2A BMS1 BOP1 BRD7 BRD9 BTK BUB3 BUD31 C1QBP CAND1 CAP1 CAPZB CARF CARM1 CBX3 CBX5 CBX8 CCAR1 CCAR2 CCDC59 CCN6 CCNT1 CCT6A CDC40 CDC5L CDC73 CDK1 CDYL CDYL2 CEBPZ CENPC CENPV CHAF1A CHD4 CHERP CHTOP CIRBP CKAP5 CLIC4 CLINT1 CLIP2 CLU CMC1 CMC2 COIL COPA COPB1 COPB2 CPSF1 CPSF7 CSDE1 CSE1L CTCF CUL3 CUL4A CWC25 DDB1 DDB2 DDOST DDX1 DDX17 DDX18 DDX21 DDX23 DDX24 DDX27 DDX31 DDX3X DDX41 DDX46 DDX47 DDX49 DDX5 DDX50 DDX52 DDX54 DDX56 DDX6 DECR1 DEK DHX15 DHX16 DHX29 DHX30 DHX36 DHX37 DHX38 DHX9 DIP2B DIS3 DKC1 DNMT1 DOCK2 DOCK8 DRG1 DSG1 EBNA1BP2 EEF1A1 EEF1B2 EEF1D EEF1G EEF2 EEFSEC EHD1 EHD4 EIF2A EIF2D EIF3A EIF3B EIF3C EIF3D EIF3F EIF3I EIF3L ELAVL1 EMC1 EMD EMG1 EPHB6 EPPK1 EPS8 ERH ESYT1 EWSR1 FAS FCF1 FEN1 FERMT3 FKBP3 FKBP4 FLII FLNA FMNL1 FN1 FNBP1 FRG1 FSCN1 FUBP1 FUS FXR1 G3BP1 G3BP2 GAR1 GFPT1 GNAI2 GNAI3 GNL3 GNL3L GRWD1 GTF2B GTF2I GTPBP4 H1-0 H1-10 HADHA HADHB HARS1 HBS1L HCFC1 HDAC1 HDAC2 HDAC8 HELLS HLA-A HMGB1 HMGB2 HMGN2 HNRNPC HNRNPD HNRNPF HNRNPK HNRNPL HNRNPM HNRNPR HNRNPU HUWE1 HYOU1 ILF2 ILF3 IMP3 IMP4 INPP5D IPO5 IPO9 IRF4 KHSRP KIF22 KIF23 KIF2A KIFC1 KMT2A KNOP1 KPNB1 KPRP KRI1 KRR1 KTN1 LARP1 LBR LETM1 LLPH LMNA LMNB1 LMNB2 LSP1 LTV1 LYAR MACF1 MAK16 MAP1S MAP2 MAP4 MATR3 MBD2 MBNL1 MCM2 MCM3 MCM4 MCM5 MCM6 MCM7 MED19 MEPCE MFAP1 MND1 MNDA MOV10 MPHOSPH10 MRTO4 MSH2 MSH3 MSH6 MTA2 MTDH MTREX MX1 MYH9 MYO1C MYO1E MYO1G MYO5A MYO6 MYO9B NAA25 NAT10 NCBP1 NCF1 NCF2 NCOA5 NFKB1 NFKB2 NGDN NHP2 NKAP NKRF NLE1 NMT1 NOC3L NOC4L NOL10 NOL11 NOL12 NOL6 NOL7 NOLC1 NONO NOP10 NOP16 NOP2 NOP53 NOP56 NOP58 NOSIP NPM1 NPM3 NSA2 NSD2 NSUN2 NSUN5 NUCKS1 NUDC NUDT21 NUFIP2 NUMA1 NUP54 NUP58 NUP93 NUP98 NVL NXF1 OAS3 P4HB PA2G4 PABPC1 PABPC4 PARP1 PARP2 PCBP1 PCBP2 PCF11 PCNA PDCD11 PDIA5 PDIA6 PDS5A PDS5B PEG10 PGAM1 PGAM5 PGK1 PHB1 PHB2 PHGDH PHIP PIN4 PINX1 PLCG2 PLD1 PLEC PLRG1 PNKP PNO1 PNPT1 POLDIP3 POLR1F POLR1G POLR2A POLR2B POP1 PPIA PPIG PPP1CB PPP1R3A PRDX1 PRDX6 PRKDC PRKRA PRMT1 PRPF19 PRPF3 PRPF31 PRPS1 PSIP1 PSMD2 PSMD3 PSMD6 PSME1 PSPC1 PTBP1 PTBP3 PTPRC PUF60 PUM1 PUM3 PWP1 PWP2 PYM1 RAB1A RAB7A RAC2 RACK1 RAD50 RAI1 RALY RAN RAP1A RB1 RBBP4 RBBP6 RBM14 RBM15 RBM22 RBM25 RBM26 RBM27 RBM28 RBM3 RBM34 RBM39 RBM4 RBM5 RBM8A RBMX RBMX2 RBP2 RCC2 RCL1 REXO4 RFC1 RFC3 RFC4 RFC5 RFTN1 RGS11 RIGI RIOX1 RNH1 RNPS1 RPA1 RPF1 RPF2 RPN1 RPN2 RPRD2 RRBP1 RRP1 RRP12 RRP15 RRP1B RRP7A RRP8 RRS1 RSBN1 RSL24D1 RTCB RTRAF SAFB SAFB2 SAMD9 SARNP SART3 SCYL1 SCYL2 SENP3 SET SF3A1 SF3A3 SF3B1 SF3B2 SF3B3 SF3B6 SFPQ SFXN1 SKIC2 SKIC3 SLIRP SLTM SMAP2 SMC1A SMC3 SMC4 SMC6 SMNDC1 SMU1 SND1 SNIP1 SNRPD1 SNRPD2 SNRPD3 SNW1 SON SP110 SPTBN1 SRBD1 SRP14 SRP68 SRP72 SRPK1 SRPK2 SRPRA SRPRB SRRM1 SRRM2 SRSF1 SRSF2 SRSF3 SRSF4 SRSF5 SRSF6 SRSF7 SRSF9 SSBP1 SSRP1 STAT1 STAU1 STAU2 STK10 STRAP STRBP STT3B SUPT5H SURF6 SYK SYNC TAF15 TAOK3 TAP1 TARBP2 TBL3 TENT4B TFAM TFG TFRC THOC2 THYN1 TIAL1 TLN1 TNIK TOP1 TOP2A TOP2B TPR TPX2 TRA2A TRA2B TRAF1 TRAP1 TREX1 TRIM28 TRIP4 TSR1 TTF1 TUFM TXLNA U2AF1 U2AF2 U2SURP UBA1 UBAP2 UBTF UFL1 UHRF1 UPF1 UQCRC2 UTP11 UTP15 UTP18 UTP23 UTP4 UTP6 VAPA VASP VDAC1 VDAC2 VDAC3 VRK1 WAS WASF2 WDR12 WDR3 WDR36 WDR43 WDR46 WDR55 WDR6 WDR74 WDR75 WRN XAB2 XPO1 XRCC5 XRCC6 XRN1 XRN2 YLPM1 ZFR

Column: Table5.xlsx-Supplementary_Table_5-Unnamed_30
Caption: Click here for additional data file
Genes (304): AATF ABCD2 ABCF1 ADAR ADARB1 ADARB2 AHCTF1 ALDOA ALYREF AP2M1 ARF3 ASNS AURKB BAZ1B BAZ2A BMS1 BOP1 BRD7 BRD9 BUB3 CBX3 CBX5 CBX8 CCDC59 CCT6A CDC40 CDC5L CDYL CDYL2 CEBPZ CENPC CENPV CHTOP CLIC4 COIL CTCF CWC25 DDB1 DDX1 DDX17 DDX18 DDX21 DDX23 DDX24 DDX27 DDX31 DDX3X DDX41 DDX46 DDX47 DDX5 DDX50 DDX52 DDX54 DDX56 DDX6 DEK DHX15 DHX30 DHX36 DHX9 DKC1 DNMT1 EBNA1BP2 EEF1A1 EEF1G EEF2 EIF3D EIF3F EIF3I ELAVL1 EMG1 EPHB6 EPPK1 ERH FCF1 FKBP4 FRG1 FUS FXR1 G3BP1 G3BP2 GAR1 GNAI3 GNL3 GNL3L GRWD1 GTPBP4 H1-0 H1-10 HDAC2 HMGN2 HNRNPC HNRNPD HNRNPF HNRNPK HNRNPL HNRNPM HNRNPR HNRNPU ILF2 ILF3 IMP3 IMP4 KIF23 KMT2A KNOP1 KPNB1 KRI1 KRR1 LARP1 LBR LLPH LYAR MAK16 MAP4 MATR3 MBD2 MCM3 MCM5 MED19 MEPCE MFAP1 MND1 MOV10 MPHOSPH10 MRTO4 MTA2 MTREX MYH9 MYO1C NAT10 NCBP1 NCOA5 NGDN NHP2 NKAP NKRF NLE1 NOC3L NOC4L NOL10 NOL11 NOL12 NOL6 NOL7 NOLC1 NONO NOP10 NOP16 NOP2 NOP53 NOP56 NOP58 NPM1 NPM3 NSA2 NSD2 NUCKS1 NUMA1 NVL NXF1 PA2G4 PABPC1 PABPC4 PARP1 PARP2 PCBP1 PCBP2 PCNA PDCD11 PGAM1 PGAM5 PGK1 PHGDH PHIP PINX1 PLEC PLRG1 POP1 PPIA PPIG PPP1CB PRDX1 PRDX6 PRKDC PRPF19 PRPF3 PRPS1 PSIP1 PSME1 PTBP1 PTPRC PUM3 PWP1 PWP2 RAB1A RAB7A RAC2 RACK1 RAI1 RALY RAP1A RBBP4 RBBP6 RBM14 RBM15 RBM22 RBM25 RBM28 RBM34 RBM39 RBM4 RBM8A RBMX RBMX2 RCC2 RCL1 REXO4 RIOX1 RNPS1 RPF1 RPF2 RRP1 RRP12 RRP15 RRP1B RRP7A RRP8 RRS1 RSBN1 RSL24D1 RTCB RTRAF SAFB SAFB2 SART3 SENP3 SF3B2 SF3B6 SFPQ SLTM SND1 SNIP1 SNRPD1 SNRPD2 SNRPD3 SNW1 SON SP110 SRP14 SRP72 SRPK1 SRPK2 SRRM1 SRRM2 SRSF1 SRSF2 SRSF3 SRSF4 SRSF5 SRSF6 SRSF7 SRSF9 SSRP1 STAU1 STAU2 STRAP STRBP SURF6 TAF15 TARBP2 TBL3 TENT4B TOP1 TOP2A TPX2 TRA2A TRA2B TSR1 TTF1 U2AF1 U2AF2 U2SURP UHRF1 UPF1 UTP11 UTP15 UTP18 UTP23 UTP4 UTP6 VDAC2 WDR12 WDR3 WDR36 WDR43 WDR46 WDR55 WDR74 WDR75 XAB2 XRN2 ZFR

Column: Table5.xlsx-Supplementary_Table_5-Unnamed_38
Caption: Click here for additional data file
Genes (427): ABCE1 ABCF1 ABCF2 ACAP1 ACAT1 ACLY AGK AGO2 AGPS AHCY AHSA1 AIFM1 AIMP1 AIMP2 ALDH18A1 ALYREF ANXA6 AP2A1 AP2B1 AP3B1 AP3D1 APEX1 API5 AQR ARCN1 ARF4 ARPC2 ASCC3 ATP5MG ATP5PD ATP5PO BTK BUB3 BUD31 C1QBP CAND1 CAP1 CAPZB CARF CARM1 CCAR1 CCAR2 CCN6 CCNT1 CCT6A CDC5L CDC73 CDK1 CHAF1A CHD4 CHERP CIRBP CKAP5 CLINT1 CLIP2 CLU CMC1 CMC2 COPA COPB1 COPB2 CPSF1 CPSF7 CSDE1 CSE1L CUL3 CUL4A DDB1 DDB2 DDOST DDX1 DDX17 DDX18 DDX21 DDX23 DDX3X DDX41 DDX46 DDX49 DDX5 DDX6 DECR1 DHX15 DHX16 DHX29 DHX30 DHX36 DHX37 DHX38 DHX9 DIP2B DIS3 DKC1 DNMT1 DOCK2 DOCK8 DRG1 DSG1 EEF1A1 EEF1B2 EEF1D EEF1G EEF2 EEFSEC EHD1 EHD4 EIF2A EIF2D EIF3A EIF3B EIF3C EIF3D EIF3F EIF3L ELAVL1 EMC1 EMD EMG1 EPS8 ESYT1 EWSR1 FAS FEN1 FERMT3 FKBP3 FLII FLNA FMNL1 FN1 FNBP1 FRG1 FSCN1 FUBP1 FUS FXR1 G3BP2 GFPT1 GNAI2 GNL3 GTF2B GTF2I GTPBP4 HADHA HADHB HARS1 HBS1L HCFC1 HDAC1 HDAC8 HELLS HLA-A HMGB1 HMGB2 HNRNPC HNRNPD HNRNPF HNRNPK HNRNPL HNRNPM HNRNPU HUWE1 HYOU1 ILF2 ILF3 INPP5D IPO5 IPO9 IRF4 KHSRP KIF22 KIF2A KIFC1 KPNB1 KPRP KTN1 LARP1 LBR LETM1 LMNA LMNB1 LMNB2 LSP1 LTV1 LYAR MACF1 MAP1S MAP2 MAP4 MATR3 MBNL1 MCM2 MCM3 MCM4 MCM5 MCM6 MCM7 MNDA MOV10 MSH2 MSH3 MSH6 MTDH MTREX MX1 MYH9 MYO1C MYO1E MYO1G MYO5A MYO6 MYO9B NAA25 NAT10 NCF1 NCF2 NCOA5 NFKB1 NFKB2 NKRF NMT1 NOC4L NOL6 NONO NOP2 NOP56 NOP58 NOSIP NPM1 NPM3 NSUN2 NSUN5 NUDC NUDT21 NUFIP2 NUP54 NUP58 NUP93 NUP98 OAS3 P4HB PA2G4 PABPC1 PABPC4 PARP1 PCBP1 PCBP2 PCF11 PDCD11 PDIA5 PDIA6 PDS5A PDS5B PEG10 PGAM5 PHB1 PHB2 PHGDH PIN4 PLCG2 PLD1 PLEC PLRG1 PNKP PNO1 PNPT1 POLDIP3 POLR1F POLR1G POLR2A POLR2B POP1 PPP1R3A PRDX1 PRKDC PRKRA PRMT1 PRPF19 PRPF3 PRPF31 PSIP1 PSMD2 PSMD3 PSMD6 PSPC1 PTBP1 PTBP3 PUF60 PUM1 PWP1 PWP2 PYM1 RAB7A RAC2 RACK1 RAD50 RALY RAN RB1 RBBP4 RBBP6 RBM14 RBM15 RBM25 RBM26 RBM27 RBM3 RBM39 RBM4 RBM5 RBMX RBP2 RCC2 RFC1 RFC3 RFC4 RFC5 RFTN1 RGS11 RIGI RNH1 RPA1 RPN1 RPN2 RPRD2 RRBP1 RTCB RTRAF SAFB SAMD9 SARNP SART3 SCYL1 SCYL2 SET SF3A1 SF3A3 SF3B1 SF3B3 SFPQ SFXN1 SKIC2 SKIC3 SLIRP SMAP2 SMC1A SMC3 SMC4 SMC6 SMNDC1 SMU1 SND1 SNRPD1 SNRPD2 SNW1 SON SPTBN1 SRBD1 SRP14 SRP68 SRPK1 SRPRA SRPRB SRRM2 SRSF1 SRSF7 SSBP1 SSRP1 STAT1 STAU1 STK10 STRAP STT3B SUPT5H SYK SYNC TAF15 TAOK3 TAP1 TBL3 TFAM TFG TFRC THOC2 THYN1 TIAL1 TLN1 TNIK TOP1 TOP2B TPR TRAF1 TRAP1 TREX1 TRIM28 TRIP4 TSR1 TUFM TXLNA U2AF1 U2AF2 U2SURP UBA1 UBAP2 UBTF UFL1 UHRF1 UPF1 UQCRC2 VAPA VASP VDAC1 VDAC2 VDAC3 VRK1 WAS WASF2 WDR3 WDR36 WDR6 WRN XPO1 XRCC5 XRCC6 XRN1 XRN2 YLPM1 ZFR
